Paper: PMC5193324
Gene lists read by software from the paper's tables and supplementary files (Rummagene). Names were converted to human gene symbols, whatever the organism studied; row order is not kept.

Column: pone.0167677.s001.xlsx-RT-PCR_Data-RT-PCR_Data
Caption: from 0.5 to 1.5 mm. The real-time RT-PCR analysis (original data are provided in **S1 Table**)  Original RT-PCR data.(XLSX)  Click here for additional data file
Genes (6): CCL2, LCN2, MMP9, CXCL2, CXCL1, CXCL3
